Source: Rummagene, which extracts columns of genes from supplementary tables. Genes are given as human symbols even where the study used another organism, and not in the table's order.

Genes (15): CCL7, CSF1, CXCL9, IL10, IL13, IL15, IL18, IL2, IL4, IL6, IL6R, IL9, KITLG, LIF, MIF
Column: jaa-7-067.nxml--Unnamed_0
Caption: Serum cytokine and chemokine levels in asthma patients belonging to cluster 1 or to cluster 2IL-1RaIL-2IL-4IL-9IFN-γMIP-1βTNF-αIL-2RaIL-18MIFMIGSCFSCGFβG-CSFFGFIL-6IL-10IL-15MIP-1αIFN-αLIFMCP-3MCSFSDF-1αIL-13

Paper: PMC4008293
